Paper: PMC10604446 (part 9 of 13)
Gene lists read by software from the paper's tables and supplementary files (Rummagene). Names were converted to human gene symbols, whatever the organism studied; row order is not kept.

Column: 12864_2023_9756_MOESM6_ESM.xlsx-S46_Genes_categories-Unnamed_27
Caption: When analyzing the curves of the significant results (Fig. 3C and Figure **S6**)  Supplementary Material 6
Genes (1949): A1CF, A4GNT, AADAC, AADACL2, AADACL3, AADACL4, ABCB5, ABCC6, ABCC9, ABCD2, ABCG5, ABCG8, ABHD12B, ABTB3, ACKR4, ACMSD, ACOT12, ACOT6, ACP7, ACSM2A, ACSM2B, ACSM6, ACTR3C, ACVR1C, ACY3, ADAM28, ADAMDEC1, ADAMTS16, ADAMTS18, ADAMTS19, ADGRD2, ADGRE2, ADGRE3, ADGRG4, ADGRG7, ADH1A, ADH6, ADH7, ADIPOQ, ADRA1A, ADRA1B, ADRB3, AFM, AFP, AGBL4, AGR2, AGR3, AGTR2, AGXT, AGXT2, AICDA, AIRE, AKAIN1, AKAP5, ALAS2, ALDH3B2, ALDH8A1, ALG1L2, ALKAL1, ALOX12B, ALPG, ALPI, ALPP, ALX3, ALX4, AMER1, AMER3, AMPD1, AMTN, AMY1A, AMY1B, AMY1C, ANGPTL3, ANGPTL7, ANKRD22, ANKRD34B, ANKRD34C, ANKRD40CL, ANKRD63, ANKRD66, ANKS4B, ANO7, AOAH, AP1S3, APBB1IP, APCDD1L, APCS, APELA, APOA4, APOB, APOBEC1, APOBEC3A, APOBEC3B, APOC2, APOC4, APOH, APOL4, AQP10, AQP12A, AQP12B, AQP4, AQP9, AREG, ARG1, ARHGEF35, ARHGEF38, ARK2C, ARL11, ARL14, ARL17A, ARL17B, ARPP21, ARSF, ARSI, ARSJ, ARSL, ART1, ART4, ASB10, ASB11, ASB12, ASB18, ASB4, ASCL1, ASCL3, ASCL5, ASGR2, ASIC2, ASMT, ASPDH, ASTL, ATCAY, ATOH1, ATOH7, ATP10B, ATP13A4, ATP13A5, ATP1B4, ATP2B3, ATP4B, ATP6V0A4, ATP6V0D2, ATP6V1B1, ATP6V1G3, AVPR1A, AVPR1B, AVPR2, AWAT1, B3GALT5, B3GNT3, B3GNT6, B3GNT8, B4GALNT2, BAAT, BARHL1, BATF, BBOX1, BCL2A1, BCL2L10, BCO1, BDKRB2, BDNF, BEND6, BEST2, BFSP2, BHLHA15, BHLHE22, BHMT, BICDL2, BIRC7, BLK, BMP10, BMP3, BMP5, BMX, BPIFB6, BSND, BTBD17, BTC, BTLA, BTN1A1, C10orf71, C10orf95, C11orf21, C11orf86, C11orf87, C14orf180, C16orf54, C1QL2, C1QL3, C1orf210, C2CD4A, C2orf80, C3orf85, C4BPA, C4orf50, C4orf54, C6orf15, C8A, C8orf34, C9orf152, CA1, CA14, CA5A, CA6, CABP4, CACNA1F, CACNA1S, CACNG1, CACNG2, CACNG3, CACNG4, CADM2, CALB1, CALCA, CALCB, CALHM1, CALHM4, CAMK2A, CAMK2N2, CAPN13, CAPN14, CAPN9, CAPNS2, CARNS1, CASP14, CASP5, CASR, CASS4, CAV3, CBLIF, CBLN2, CCBE1, CCDC141, CCDC177, CCDC190, CCDC194, CCDC198, CCKAR, CCL11, CCL13, CCL22, CCL7, CCR1, CCR2, CCR3, CCR5, CCR8, CCR9, CCRL2, CD160, CD177, CD180, CD1A, CD1E, CD200R1, CD207, CD247, CD27, CD28, CD300C, CD300E, CD300LB, CD300LD, CD300LF, CD38, CD3D, CD3G, CD40LG, CD5L, CD7, CD70, CD79A, CD80, CD8A, CD8B, CD8B2, CD96, CDCP2, CDH1, CDH10, CDH12, CDH16, CDH17, CDH6, CDH7, CDH8, CDH9, CDHR1, CDSN, CDX2, CEACAM18, CEACAM3, CEACAM4, CEACAM5, CEACAM6, CEACAM7, CEACAM8, CEBPA, CEBPE, CELA1, CEND1, CENPI, CES5A, CETP, CFAP47, CFC1, CFHR1, CFHR2, CFHR3, CFHR4, CFHR5, CGB3, CH25H, CHIA, CHIT1, CHRM1, CHRM2, CHRM3, CHRNA1, CHRNA2, CHRND, CHRNG, CHST4, CIBAR2, CIDEA, CIMIP5, CKMT1A, CKMT1B, CLC, CLCA1, CLCA4, CLDN14, CLDN16, CLDN17, CLDN19, CLDN2, CLDN23, CLDN4, CLDN8, CLDN9, CLEC12A, CLEC2A, CLEC3A, CLEC4D, CLEC4G, CLEC5A, CLIC6, CLNK, CLPSL1, CLPSL2, CLRN1, CLRN3, CLVS2, CMTM5, CNDP1, CNGA1, CNGB1, CNPY1, CNR2, CNTN5, CNTN6, CNTNAP2, CNTNAP3B, COL10A1, COL19A1, COL6A6, COL8A1, COLEC10, CPA4, CPB2, CPN2, CPNE6, CPZ, CR1, CR1L, CR2, CRB3, CRCT1, CREB5, CREG2, CRHR1, CRIPTO, CRISP3, CROCC2, CRTAM, CRYAA, CRYBB1, CRYBB3, CRYGN, CSF2, CSF2RA, CSH1, CSHL1, CSMD2, CSN1S1, CSN2, CSN3, CSRNP3, CSRP3, CST1, CST2, CST4, CST5, CST9, CTRC, CTSE, CTXN3, CWH43, CXCL1, CXCL11, CXCL17, CXCL3, CXCL5, CXCL6, CXCL8, CXCR1, CXCR2, CXCR3, CXCR5, CXCR6, CYP11B2, CYP1A1, CYP1A2, CYP24A1, CYP26A1, CYP27C1, CYP2A13, CYP2A6, CYP2A7, CYP2B6, CYP2C18, CYP2C19, CYP2C9, CYP3A5, CYP3A7, CYP4A11, CYP4A22, CYP4F3, CYP4F8, CYP7A1, CYP8B1, CYSLTR1, CYSLTR2, CYTL1, DAB1, DACH2, DAND5, DAO, DAPP1, DBH, DCSTAMP, DCX, DDN, DDO, DDX47, DEFA1, DEFA1B, DEFA3, DEFA4, DEFA5, DEFA6, DEFB1, DEFB131A, DEFB132, DEFB4A, DEFB4B, DGAT2L6, DGKB, DGKG, DGKI, DIRAS2, DKK1, DKK2, DLEU7, DLX1, DLX4, DMRTA1, DNAH5, DNASE2B, DNMT3L, DOC2B, DRAXIN, DRD1, DRD5, DRGX, DSC1, DSC2, DSC3, DSCAM, DSG3, DSG4, DUOXA1, DUOXA2, DUSP29, DYNAP, DYNLT5, ECT2L, EDAR, EDN2, EGF, EGFL6, EGLN3, EHF, EIF4E1B, ELF3, ELF5, ELOVL7, EN1, ENDOU, ENPEP, ENPP7, ENTPD3, EOMES, EPCIP, EPHA5, EPX, EREG, ERMN, ERN2, ERP27, ERVFRD-1, ERVMER34-1, ESM1, ESRRG, ETNPPL, F11, F13B, F2RL1, F2RL2, F9, FAAH2, FABP1, FABP2, FABP7, FABP9, FAM111B, FAM124B, FAM177B, FAM180A, FAM180B, FAM184B, FAM216B, FAM25A, FAM3D, FAM86B1, FAM86B2, FANCB, FASLG, FAXC, FBLN7, FBXO40, FCAMR, FCAR, FCER2, FCGR3B, FCN1, FCN2, FCRL1, FCRL2, FCRL4, FCRL6, FCRLA, FCRLB, FDCSP, FERMT1, FEV, FEZF2, FFAR1, FFAR2, FFAR3, FGF12, FGF16, FGF19, FGF20, FGF21, FGF23, FGF3, FGF4, FGF5, FGF6, FGF7, FGFBP1, FKBP1C, FLG, FLG2, FMO3, FNDC9, FOLH1, FOLR1, FOXI1, FOXI2, FOXN1, FOXP2, FOXQ1, FREM2, FRMD7, FRMPD3, FRMPD4, FSHB, FSTL5, FUT6, FUT7, FUT9, FXYD3, FZD10, G6PC1, GABRA1, GABRA2, GABRA4, GABRA5, GABRA6, GABRB1, GABRB2, GABRG1, GABRG2, GABRP, GAD2, GADL1, GALNT13, GALNT5, GALNT6, GALNT9, GALR1, GALR2, GAP43, GAPT, GAST, GATA3, GBP6, GBP7, GBX2, GC, GCG, GCK, GCSAM, GDF3, GDF7, GDNF, GDPD2, GFRA4, GH2, GHRH, GHRHR, GHSR, GIP, GIPC3, GIPR, GJB4, GJD2, GKN2, GLDN, GLOD5, GLP1R, GLP2R, GLRA2, GLRA3, GLTPD2, GLYAT, GLYATL1, GLYATL2, GNG13, GNGT2, GNLY, GNRHR, GP5, GPM6A, GPR101, GPR12, GPR132, GPR141, GPR142, GPR149, GPR15, GPR150, GPR15LG, GPR171, GPR174, GPR20, GPR21, GPR22, GPR26, GPR3, GPR50, GPR52, GPR6, GPR62, GPR78, GPR82, GPR84, GPR88, GPRC6A, GPRIN3, GREM2, GRHL2, GRIA3, GRIA4, GRIN2B, GRIN3A, GRK1, GRM1, GRPR, GSC, GSDMA, GSDMC, GSG1L, GSTT2B, GSX2, GUCA2A, GUCA2B, GUCY2C, GYPA, GYPB, GYPE, GYS2, GZMB, GZMH, GZMK, H1-3, H2AC13, H2BC26, HABP2, HAL, HAMP, HAND1, HAO1, HAO2, HAPLN1, HAPLN4, HAS1, HBG1, HBG2, HBM, HCAR3, HCN1, HCRT, HCRTR1, HELB, HELT, HEPACAM, HEPHL1, HGD, HHIPL1, HMSD, HMX2, HMX3, HNF1A, HOXA1, HOXA10, HOXA13, HOXA2, HOXA6, HOXA7, HOXA9, HOXB13, HOXC12, HOXD11, HOXD12, HOXD13, HPDL, HPGDS, HRG, HRH2, HRK, HS3ST3A1, HS3ST5, HS3ST6, HS6ST3, HSD17B13, HSD17B2, HSD3B1, HSH2D, HTN1, HTN3, HTR1A, HTR1D, HTR1E, HTR1F, HTR2B, HTR2C, HTR3A, HTR3C, HTR4, HTR6, HTRA4, IBSP, ICOS, IDI2, IDO1, IFIT1B, IFITM5, IFNA2, IFNE, IFNG, IGFBP1, IGFL3, IGFL4, IGSF5, IGSF6, IHH, IL12RB1, IL15, IL17REL, IL18RAP, IL19, IL1RAP, IL1RAPL1, IL20, IL24, IL2RA, IL36A, IL36B, IL36G, IL36R, IL36RN, IL38, IL40, IL5RA, IL9, IL9R, IMPG2, INHBE, INS, INS-IGF2, INSL5, INSYN2B, IP6K3, IRS4, IRX1, ISM1, ISX, ITGA2, ITGA4, ITGAD, ITIH2, ITIH6, ITLN2, IVL, IYD, KANTR, KCNA1, KCNA2, KCNA3, KCNA4, KCNA5, KCNA6, KCNA7, KCNB2, KCNC2, KCNE5, KCNH4, KCNIP4, KCNJ1, KCNJ10, KCNJ13, KCNJ16, KCNJ2, KCNJ3, KCNJ6, KCNK12, KCNK16, KCNK17, KCNK2, KCNK4, KCNK9, KCNMB2, KCNN3, KCNQ3, KCNQ5, KCNS2, KCNV1, KCTD14, KCTD16, KCTD4, KERA, KHDRBS2, KIR2DL1, KIR2DL3, KIR2DL4, KIR3DL1, KIR3DL2, KIRREL3, KISS1R, KL, KLF1, KLHDC7A, KLHDC7B, KLHL1, KLHL30, KLHL31, KLHL33, KLHL34, KLHL38, KLHL6, KLK4, KLK7, KLK9, KLRB1, KLRC1, KLRC2, KLRC3, KLRD1, KLRF2, KLRG2, KMO, KNG1, KPLCE, KPNA7, KPRP, KRT12, KRT16, KRT17, KRT20, KRT222, KRT24, KRT27, KRT28, KRT3, KRT32, KRT33B, KRT35, KRT36, KRT37, KRT38, KRT39, KRT40, KRT6B, KRT6C, KRT71, KRT73, KRT75, KRT76, KRT77, KRT79, KRT82, KRT83, KRT84, KRT9, KRTAP1-1, KRTAP1-3, KRTAP1-5, KRTAP10-1, KRTAP10-10, KRTAP10-11, KRTAP10-12, KRTAP10-2, KRTAP10-3, KRTAP10-4, KRTAP10-5, KRTAP10-6, KRTAP10-8, KRTAP10-9, KRTAP11-1, KRTAP12-1, KRTAP12-2, KRTAP12-3, KRTAP13-1, KRTAP13-2, KRTAP16-1, KRTAP17-1, KRTAP19-1, KRTAP19-3, KRTAP19-5, KRTAP2-1, KRTAP2-2, KRTAP2-3, KRTAP2-4, KRTAP20-2, KRTAP24-1, KRTAP26-1, KRTAP29-1, KRTAP3-1, KRTAP3-2, KRTAP3-3, KRTAP4-1, KRTAP4-11, KRTAP4-12, KRTAP4-2, KRTAP4-3, KRTAP4-4, KRTAP4-5, KRTAP4-6, KRTAP4-7, KRTAP4-8, KRTAP4-9, KRTAP5-11, KRTAP5-3, KRTAP5-4, KRTAP5-5, KRTAP5-6, KRTAP6-1, KRTAP8-1, KRTAP9-2, KRTAP9-3, KRTAP9-4, KRTAP9-6, KRTAP9-7, KRTAP9-8, KRTAP9-9, KY, LACRT, LAD1, LAIR2, LANCL3, LAX1, LBX1, LBX2, LCE1A, LCE1B, LCE1C, LCE1D, LCE1E, LCE1F, LCE2A, LCE2B, LCE2C, LCE2D, LCE3A, LCE3D, LCE3E, LCE4A, LCE6A, LCN1, LCN2, LCN8, LCT, LCTL, LDLRAD1, LEP, LGALS12, LGALS14, LGALS2, LGALS7, LGALS9B, LGALS9C, LGR5, LGSN, LHFPL1, LHFPL3, LHFPL5, LHFPL7, LHX3, LHX5, LILRA1, LILRA4, LILRA5, LILRB3, LILRB4, LIPC, LIPI, LIPK, LIPM, LIPN, LIX1, LMO3, LMOD2, LMOD3, LOC102723971, LPA, LPAR4, LRG1, LRIT2, LRP1B, LRP2, LRRC10, LRRC15, LRRC19, LRRC2, LRRC30, LRRC31, LRRC4C, LRRC55, LRRC8E, LRRN4, LRRTM1, LRRTM2, LRRTM4, LRTM1, LRTM2, LTF, LUZP2, LY6D, LY75, LY9, LYPD1, LYPD2, MAB21L1, MAB21L2, MAB21L3, MAB21L4, MACC1, MAGEE2, MALL, MAP1LC3B2, MAP1LC3C, MARCHF4, MAS1L, MASP1, MATN1, MBL2, MC2R, MC4R, MCCD1, MCEMP1, MCHR1, MCHR2, MCIDAS, MEGF10, MEP1B, MEPE, MET, METTL21C, MINAR1, MIOX, MIXL1, MKRN2OS, MLANA, MLIP, MLN, MMP1, MMP13, MMP16, MMP21, MMP26, MMP27, MMP3, MMP8, MOG, MOGAT1, MOGAT2, MOGAT3, MPP4, MRAP, MRGPRE, MRGPRX2, MRGPRX3, MRLN, MS4A10, MS4A12, MS4A2, MSTN, MT1B, MT1H, MT1HL1, MT4, MTMR8, MUC12, MUC13, MUC15, MUC17, MUC21, MUC22, MUC5AC, MUC5B, MUC6, MUCL3, MXRA5, MYBPC2, MYBPH, MYEOV, MYF5, MYF6, MYH13, MYH2, MYH4, MYH6, MYH8, MYL1, MYL10, MYMK, MYMX, MYOG, MYZAP, MZB1, NAIP, NALCN, NAT16, NAT2, NCF1, NCKAP5, NCMAP, NCR1, NCR2, NDST3, NEB, NETO1, NEU2, NEURL3, NEUROD1, NEUROD2, NEUROD6, NEUROG3, NEXMIF, NHERF4, NHLH1, NHLH2, NHSL1, NIPAL1, NIPAL4, NKAIN1, NKAIN2, NKX2-1, NKX2-2, NKX2-3, NKX2-5, NKX2-6, NKX6-3, NLGN4Y, NLRP10, NLRP12, NLRP13, NLRP3, NLRP5, NLRP6, NOS2, NOX1, NOX4, NPAS3, NPAS4, NPIPA7, NPIPA9, NPPC, NPR3, NPY2R, NPY4R, NR1H4, NR1I2, NR1I3, NR2E1, NR5A2, NRSN1, NT5C1A, NTF4, NTM, NTNG1, NTS, NTSR2, NUDT4B, NUGGC, NWD2, NXNL1, NXPE2, NXPE4, NXPH1, NXPH2, ODAM, OLFM3, OLFM4, OLIG2, OMG, OMP, ONECUT2, OPALIN, OPCML, OPN4, OPRK1, OR10G3, OR10H1, OR13A1, OR2A1, OR2A7, OR2B6, OR2I1, OR2T8, OR2V1, OR51C1, OR51E1, OR51E2, OR5AK2, OR5K2, OR6B2, OR6B3, OSM, OTOGL, OTOP3, OTOS, OTP, OTX1, OTX2, OVCH2, OXGR1, OXTR, P2RY10, P2RY12, P2RY13, P2RY14, P2RY4, P2RY6, P2RY8, PABPC1L2B, PABPC4L, PABPN1L, PADI1, PADI3, PADI4, PAEP, PAK5, PAMR1, PATE1, PATL2, PAX1, PAX2, PAX5, PAX7, PAX9, PCDH11X, PCDH15, PCDH19, PCDH7, PCDHA5, PCDHA6, PCDHB11, PCDHGA12, PCDHGB1, PCK1, PCSK1, PDCD1, PDCD1LG2, PDE6C, PDX1, PDZK1, PEAK3, PF4, PF4V1, PGA3, PGA4, PGA5, PGLYRP3, PGLYRP4, PHEX, PHGR1, PHOX2B, PI15, PI3, PIGR, PIK3C2G, PIMREG, PIRT, PITX2, PKHD1L1, PKP1, PLA2G2C, PLA2G2D, PLA2G2F, PLA2G4D, PLA2G4F, PLA2G7, PLAC8, PLD4, PLD5, PLEKHG7, PLG, PLGLB1, PLGLB2, PM20D1, PMCH, PMP2, PNLIPRP1, PNLIPRP3, PNMA6A, PNMA6F, PNOC, PNPLA3, PNPLA5, POF1B, POLR2J2, POU1F1, POU2F3, POU3F2, POU3F3, POU3F4, POU6F2, PPBP, PPDPFL, PPP1R14D, PPP1R3A, PPY, PRAC1, PRB1, PRB2, PRDM6, PRELID2, PRF1, PRG2, PRG3, PRG4, PRKAG3, PRLHR, PRLR, PROC, PROP1, PRR18, PRR32, PRRG3, PRRG4, PRRT4, PRSS22, PRSS33, PRSS57, PRTN3, PSG4, PSG5, PTCHD1, PTCHD4, PTCRA, PTGDR, PTGDR2, PTGER1, PTGER3, PTGIR, PTGS2, PTH, PTHLH, PTPRN, PTPRO, PTPRQ, PTPRR, PTPRZ1, PYDC1, PYHIN1, QRFPR, RAB19, RAB25, RAB3B, RAB3C, RAB44, RAD51B, RAET1E, RAET1G, RAET1L, RAG1, RALYL, RAPSN, RARB, RASA4, RASA4B, RASGEF1B, RASGRF1, RASGRP4, RASSF6, RAX, RAX2, RBFOX1, RBP2, RBPJL, RD3, RD3L, RDH12, REP15, RETN, RETNLB, RFPL2, RFX6, RGS13, RGS18, RGS20, RHAG, RHD, RHOH, RHOV, RIPPLY1, RIPPLY3, RIT2, RNASE7, RNASE8, RNF128, RNF186, RNF222, RNF223, RNF225, RORB, ROS1, RP1, RPE65, RPRML, RPS17, RPTN, RS1, RSPO1, RTL1, RTL3, RUFY4, RXFP1, RXFP2, RXFP3, RXFP4, S100A5, S100A7, S100A7A, S100Z, S1PR4, SACK1A, SAMD9, SAMSN1, SBK3, SCG2, SCGB1A1, SCGB1D2, SCGB2A1, SCGB2A2, SCGB3A2, SCHIP1, SCIMP, SCN1A, SCN2A, SCN2B, SCN5A, SCNN1B, SCNN1G, SCRT2, SDS, SEC14L3, SEMA3A, SEMA3E, SEMA5B, SEMG1, SEMG2, SEPTIN1, SERPINA10, SERPINA11, SERPINA12, SERPINA4, SERPINA6, SERPINA7, SERPINA9, SERPINB10, SERPINB11, SERPINB12, SERPINB13, SERPINB2, SERPINB4, SERPINB7, SERPIND1, SERPINI2, SERTAD4, SERTM1, SERTM2, SEZ6, SEZ6L, SFTPA1, SFTPA2, SFTPB, SGCZ, SH2D1A, SH2D1B, SH2D2A, SHANK2, SHC3, SHD, SHH, SHISA8, SHISA9, SHISAL2B, SHOX, SIAH3, SIGLEC12, SIGLEC15, SIGLEC6, SIGLEC7, SIGLEC8, SIM1, SIM2, SIRPB1, SIRPB2, SIT1, SIX2, SIX4, SIX6, SLAMF1, SLAMF7, SLC10A1, SLC10A2, SLC10A5, SLC12A1, SLC12A3, SLC13A1, SLC13A2, SLC14A1, SLC14A2, SLC15A1, SLC17A2, SLC17A3, SLC17A4, SLC17A6, SLC17A8, SLC18A1, SLC18A3, SLC19A3, SLC1A2, SLC22A1, SLC22A10, SLC22A11, SLC22A12, SLC22A13, SLC22A2, SLC22A25, SLC22A6, SLC22A8, SLC22A9, SLC23A1, SLC23A3, SLC24A2, SLC24A5, SLC25A48, SLC26A3, SLC26A5, SLC26A9, SLC28A1, SLC28A2, SLC2A12, SLC2A2, SLC2A9, SLC30A2, SLC34A1, SLC35D3, SLC35F3, SLC38A11, SLC38A4, SLC39A12, SLC39A2, SLC39A5, SLC47A2, SLC4A1, SLC4A4, SLC5A10, SLC5A12, SLC5A7, SLC5A8, SLC6A15, SLC6A18, SLC6A19, SLC6A20, SLC6A3, SLC6A4, SLC6A7, SLC7A14, SLC8A1, SLC8A3, SLC9A4, SLC9A7, SLCO1A2, SLCO1B1, SLCO5A1, SLFN12L, SLFN13, SLFN14, SLITRK1, SLITRK2, SLITRK3, SLITRK5, SLITRK6, SLURP1, SMCO3, SMIM18, SMIM28, SMIM3, SMIM31, SMIM32, SMIM43, SMPX, SMR3A, SMYD1, SNTN, SNX20, SOAT2, SOST, SOWAHB, SOX11, SOX21, SP6, SP8, SPDEF, SPHKAP, SPIB, SPIC, SPINK1, SPINK4, SPINK6, SPINK7, SPINK8, SPN, SPNS3, SPOCK3, SPP2, SPRR1B, SPRR2D, SPRY3, SPTSSB, SPX, SRARP, SRRM4, SST, SSTR1, SSTR5, ST18, ST6GALNAC3, ST8SIA1, ST8SIA3, ST8SIA4, ST8SIA6, STAC2, STATH, STC1, STMN4, STOML3, STRIT1, STX19, STYK1, STYXL2, SUCNR1, SULT1A3, SULT1B1, SULT1C2, SULT1C3, SULT1E1, SUPT20HL1, SV2C, SYNDIG1L, SYNPO2L, SYNPR, SYT1, SYT10, SYT17, SYT4, SYT6, SYT8, TAC4, TACR1, TACR3, TAFA1, TAFA4, TAGLN3, TAL2, TARM1, TAS2R10, TAS2R40, TASL, TBL1Y, TBX10, TBX20, TBX21, TBX5, TBXAS1, TBXT, TDO2, TECRL, TESPA1, TET1, TFAP2B, TFEC, TFF1, TFF2, TFPI2, TGFBR3L, TGM5, THEMIS, THRB, THRSP, THSD7B, TIGIT, TIMM23B, TINAG, TLCD2, TLL1, TLL2, TLR1, TLR10, TLR6, TLR7, TLR8, TLX1, TLX3, TM4SF5, TM6SF2, TMA7B, TMC3, TMEFF2, TMEM114, TMEM150B, TMEM151A, TMEM154, TMEM156, TMEM169, TMEM174, TMEM196, TMEM207, TMEM212, TMEM213, TMEM233, TMEM235, TMEM236, TMEM238, TMEM238L, TMEM244, TMEM252, TMEM255A, TMEM271, TMEM45B, TMEM52B, TMEM61, TMEM74, TMEM82, TMEM92, TMIGD1, TMOD4, TMPPE, TMPRSS11A, TMPRSS11B, TMPRSS11D, TMPRSS11E, TMPRSS11F, TMPRSS13, TMPRSS15, TMPRSS3, TMPRSS4, TMSB15B, TNF, TNFRSF10A, TNFRSF11B, TNFRSF13B, TNFRSF9, TNFSF13B, TNFSF15, TNFSF8, TNIP3, TNMD, TNN, TNNI1, TNR, TNS4, TOX3, TRAPPC3L, TRAT1, TREM1, TREM2, TREML1, TREML4, TRHR, TRIM10, TRIM15, TRIM34, TRIM63, TRIM67, TRIM72, TRPA1, TRPC3, TRPC4, TRPC6, TRPM8, TRPV5, TSHR, TSPAN32, TSPO2, TTC24, TTPA, TUBA4B, TULP1, TYR, UBASH3A, UBD, UCMA, UCN3, UCP1, UGT1A1, UGT1A10, UGT1A4, UGT1A6, UGT1A7, UGT2A1, UGT2A2, UGT2A3, UGT2B11, UGT2B15, UGT2B17, UGT2B28, UGT2B4, UGT2B7, UMOD, UNC93A, UNCX, UPK1B, UPK3A, UPP2, UROC1, UTS2, VAX2, VGLL1, VGLL2, VIL1, VNN1, VNN2, VSNL1, VSTM1, VSTM2A, VSTM2B, VSTM5, VSX1, VWC2, VWC2L, VWDE, WDR49, WDR72, WFDC12, WFDC13, WNT10A, WNT16, WNT3A, WNT7B, WNT9B, WSCD2, XCL1, XCL2, XCR1, XDH, XG, XIRP1, XKR4, XKRX, XPNPEP2, YIPF7, ZACN, ZBED2, ZBP1, ZBTB8B, ZC3H12B, ZC3H12D, ZDHHC15, ZFP92, ZG16, ZIC1, ZIC3, ZIC4, ZNF114, ZNF157, ZNF280A, ZNF365, ZNF366, ZNF469, ZNF593, ZNF66, ZNF750, ZNF80, ZNF804A, ZNF804B, ZNF831, ZNF84, ZNF843, ZNF888, ZP2

Column: 12864_2023_9756_MOESM6_ESM.xlsx-S46_Genes_categories-Tissue_Specific_-_Tissue_Specific_genes
Caption: When analyzing the curves of the significant results (Fig. 3C and Figure **S6**)  Supplementary Material 6
Genes (27): ADH1A, AMY2A, CD300LB, CSN1S1, CTRC, DCD, DEFB132, GLUD2, IGFBP1, INS, ITLN2, KANK4, KIF25, KRT25, KRT27, KRT35, KRT71, KRT85, KRTAP11-1, LRRN4, MS4A6E, NWD2, PNLIPRP3, PRR9, SIM1, UPK1B, ZP1

Column: 12864_2023_9756_MOESM6_ESM.xlsx-S46_Genes_categories-Unnamed_32
Caption: When analyzing the curves of the significant results (Fig. 3C and Figure **S6**)  Supplementary Material 6
Genes (56): ACKR5, AGRP, AQP2, ASB4, ATP2B3, ATP4A, C11orf86, C9orf43, CACNG1, CCDC194, CDK5R2, CELA1, CELA2B, CIB4, CLRN1, CPN2, CPNE9, CREB3L3, CYP11B1, CYP11B2, DPP10, GABBR2, GKN1, GLUD2, HSD3B2, INS, INSM1, KIAA1210, LUZP2, MAP3K15, MC2R, MINAR1, MYT1, NXPH1, PAK5, PHOX2A, PHOX2B, PON1, PPM1E, PRAME, RAPSN, RGS7, SEZ6L, SHOC1, SLC13A5, SLC18A1, SLC2A14, SLC6A2, TAFA3, TH, TMEM179, TMEM217, TPBGL, TRIM61, ZNF280A, ZNF541

Column: 12864_2023_9756_MOESM6_ESM.xlsx-S46_Genes_categories-Unnamed_33
Caption: When analyzing the curves of the significant results (Fig. 3C and Figure **S6**)  Supplementary Material 6
Genes (44): ACSM6, ADGRG7, ALKAL1, ASTL, ATP1A4, CAPN14, CCSER1, CLEC3A, COL19A1, FUT9, FXYD4, GJB4, GKN1, GPR156, GUCA1C, HOXB13, HS3ST5, HTR7, IFNE, IL9R, KCNH4, KCNS2, KLF17, KRTAP5-10, LCE1E, OR10H1, OR13A1, PLA2G2F, PRAC2, SIGLEC15, SLC26A5, SNX31, SOHLH2, SPINK4, TACR3, TBX20, TH, TRPC3, UGT2B28, UPK1B, UPK2, VGLL1, WFDC3, ZSCAN4

Column: 12864_2023_9756_MOESM6_ESM.xlsx-S46_Genes_categories-Unnamed_34
Caption: When analyzing the curves of the significant results (Fig. 3C and Figure **S6**)  Supplementary Material 6
Genes (126): ADGRE3, AGXT, AICDA, APOA2, APOH, AQP10, ARRDC5, ASCL1, ASGR2, AUNIP, BIRC7, BRCA2, BRIP1, BTLA, BTNL3, C5orf58, CACNA1E, CATSPER1, CCL22, CCL25, CCR3, CD160, CD200R1, CD226, CD300LB, CD70, CD80, CDC25C, CEACAM3, CEACAM8, CEBPE, CLC, CLEC12B, CLEC4D, CLSPN, CNR2, CRTAM, CXCR5, DEFA1, DEFA1B, DPEP3, EPX, ERCC6L, FAM209A, FAM209B, FASLG, FCRL3, FFAR3, FUT7, GATA1, GPR141, GTSF1, GYPA, GYPB, HBE1, HBG1, HBG2, HBM, HBQ1, HEMGN, HMSD, HMX3, IFIT1B, IFNG, IL27, KEL, KIR2DL1, KIR2DL3, KIR2DL4, KIR3DL1, KIR3DL2, KLF1, KNL1, KRT73, LAIR2, LGALS14, LILRA4, LTA, MFSD2B, MMP8, MS4A3, MYBPC2, MYH1, MYH2, NAIP, NCR1, NEUROG2, NIBAN3, NLRP12, NME8, NTSR1, OLIG1, OTX1, PEAK3, PF4V1, PNPLA1, PRG3, PRSS33, PRSS57, RGS20, RHD, RNASE3, RPH3A, RUFY4, RUMY2, RUMY4, SERPINB10, SGO1, SIGLEC12, SIRPD, SLC22A1, SLC26A8, SLC2A14, SOFU1, SPATC1, TAS2R40, TBXT, TKTL1, TLR7, TNFRSF9, TNFSF11, TREML4, TSPO2, UPB1, XRCC2, ZNF683

Column: 12864_2023_9756_MOESM6_ESM.xlsx-S46_Genes_categories-Unnamed_35
Caption: When analyzing the curves of the significant results (Fig. 3C and Figure **S6**)  Supplementary Material 6
Genes (25): ACAN, APOB, CAV3, CCDC190, CGA, CLEC18A, DCD, FAM133A, GGN, HAPLN1, HOXC11, HS6ST3, IBSP, KCNE2, KLK3, LORICRIN, MYH1, NPC1L1, NPPB, PGPEP1L, SCGB3A2, SOST, SPRED3, STRIT1, UNC13C

Column: 12864_2023_9756_MOESM6_ESM.xlsx-S46_Genes_categories-Unnamed_36
Caption: When analyzing the curves of the significant results (Fig. 3C and Figure **S6**)  Supplementary Material 6
Genes (356): ABCG4, ABHD12B, ACBD7, ACTL6B, ADCY8, ADD2, ADGRA1, AGRP, AKAIN1, AMER2, AMER3, AMZ1, ANKRD34B, ANO3, ASCL1, ASIC2, ASIC4, ATOH7, ATP2B3, AVP, BARHL1, BARHL2, BTBD17, C10orf90, C11orf87, C1QL2, C1QL3, C2orf80, CA7, CACNA1E, CACNG2, CACNG3, CACNG7, CACNG8, CALB1, CAMKV, CATSPERG, CATSPERZ, CBLN2, CCKBR, CDH10, CDH8, CDH9, CDK5R2, CELF4, CHRNB2, CHST8, CLEC2L, CLVS1, CNDP1, CNPY1, CNTF, CNTNAP4, COL20A1, CPNE9, CRB1, CREG2, CRH, CRTAM, CSMD1, CSMD2, CSPG5, CTXN3, DACH2, DAO, DBX2, DGKI, DIRAS2, DISP3, DLEU7, DLGAP1, DLX1, DLX6, DPF1, DPP10, DPYSL5, DRC5, DRD1, DSCAM, DUSP9, DYDC2, EIF4E1B, ELAVL2, ELAVL3, ELFN2, EMX1, EN2, EPHX4, ERC2, FAM133A, FAM135B, FAM163B, FEZF2, FGF3, FNDC9, FRMPD4, FSTL5, FUT9, GABBR2, GABRA1, GABRA2, GABRA3, GABRA4, GABRA5, GABRA6, GABRB1, GABRB2, GABRD, GABRG1, GABRG2, GAD2, GHRH, GLRA2, GNG13, GPR12, GPR158, GPR19, GPR37L1, GPR6, GPR61, GPR62, GPR83, GPR85, GRIA4, GRID2, GRIN1, GRIN2A, GRIN2B, GRM1, GRM2, GRM3, GRM4, GRM7, GUCA1A, HBQ1, HCN1, HCRT, HECW1, HIPK4, HMSD, HPCA, HRH3, HRK, HS3ST4, HS3ST5, HTR1D, HTR2C, HTR5A, IGFL4, INSM1, INSYN2A, JPH3, KASH5, KCNA1, KCNA2, KCNC1, KCNE5, KCNH1, KCNH4, KCNIP1, KCNJ6, KCNJ9, KCNK10, KCNK12, KCNK4, KCNK9, KCNN1, KCNS1, KCNV1, KCTD16, KIAA1549L, KIF25, KIRREL3, KLHL1, KLRC2, KSR2, LHFPL3, LHFPL4, LKAAEAR1, LRFN2, LRRC55, LRRTM2, LRRTM4, LRTM2, LUZP2, MAGEE2, MARCHF11, MARCHF4, MGAT5B, MINAR1, MOBP, MOG, MRLN, MYADML2, MYT1, MYT1L, NANOS3, NCAN, NDST3, NETO1, NEUROD1, NEUROD2, NEUROD6, NEXMIF, NHLH2, NKAIN2, NKX2-2, NKX6-3, NOS1AP, NPFFR1, NR2E1, NRG3, NRSN1, NTSR2, NXPH1, OLFM3, OLIG1, OLIG2, OPALIN, OPCML, OR2L13, OTOF, OTOS, OTUD7A, OTX2, PABPC1L2B, PAK5, PAX6, PCDHGC4, PDYN, PHF24, PLPPR1, PLPPR5, PMCH, PNMA5, PNMA6A, PNMA6F, POU3F2, POU3F4, PPM1E, PRKCG, PRMT8, PRR18, PRR35, PSD2, PYDC1, RASGRF1, RESP18, RFPL2, RFX4, RGR, RGS20, RGS7, RIMS1, RIPPLY2, RIT2, RPH3A, RPRML, RTBDN, RTP5, SCN2A, SEPTIN12, SEZ6, SEZ6L, SFTPC, SIX3, SLC10A4, SLC12A5, SLC13A5, SLC17A6, SLC1A2, SLC1A6, SLC22A6, SLC24A2, SLC25A48, SLC26A8, SLC30A10, SLC32A1, SLC35D3, SLC35F4, SLC39A12, SLC47A2, SLC4A10, SLC5A11, SLC6A3, SLC6A7, SLC7A14, SLC8A3, SLCO1A2, SMIM18, SMIM32, SMIM45, SMKR1, SNCB, SOHLH1, SOX1, SP9, SPHKAP, SRARP, SRRM4, ST18, ST8SIA3, STMN4, STRC, STRIT1, SVOP, SYN3, SYNDIG1L, SYNPR, SYT2, SYT3, SYT6, TAFA1, TBC1D26, TBR1, TGFBR3L, TH, TLX3, TMC2, TMEFF2, TMEM132D, TMEM132E, TMEM151B, TMEM169, TMEM179, TMEM196, TMEM235, TMEM271, TMEM278, TNR, TPBGL, TRIM67, TRIM72, TRPC3, TTBK1, TTC9B, TTPA, UNC13C, UNC79, UNCX, VSTM2A, VSTM2B, VSX1, VWC2, XKR7, ZDHHC22, ZFR2, ZIC1, ZIC2, ZIC3, ZIC4, ZIC5, ZMAT4, ZNF365, ZNF804A, ZP2

Column: 12864_2023_9756_MOESM6_ESM.xlsx-S46_Genes_categories-Unnamed_37
Caption: When analyzing the curves of the significant results (Fig. 3C and Figure **S6**)  Supplementary Material 6
Genes (35): ABCC11, ADGRD2, ADH1A, ALX4, ANKRD30A, CHST8, CSN1S1, CSN2, CSN3, CST9, CYP3A7, DCD, DEFB132, GKN1, GLRA3, GLYATL2, KANK4, KLK2, KLK3, KRT81, LALBA, MUC7, MYH1, MYH2, NPY2R, OBP2B, OPRPN, RAB6C, ROPN1B, SERPINA11, SRARP, TAT, TDRD5, TNP1, VGLL1

Column: 12864_2023_9756_MOESM6_ESM.xlsx-S46_Genes_categories-Unnamed_38
Caption: When analyzing the curves of the significant results (Fig. 3C and Figure **S6**)  Supplementary Material 6
Genes (34): ASIC2, BIRC7, CASP14, CFAP141, CPZ, CROCC2, CYP2A6, CYP2A7, DIRAS2, DNAJB13, DRC5, FBXO24, FLG, FOXE1, FOXN4, HOXB13, KCNIP1, KRT34, KRTAP1-5, LCE3A, LDLRAD1, LHFPL3, MT4, MUC5AC, PAX2, SCGB1D4, SERPINB7, SERPIND1, SLCO1B3, SPRR4, TAF7L, TGFBR3L, TUBA4B, VSTM2B

Column: 12864_2023_9756_MOESM6_ESM.xlsx-S46_Genes_categories-Unnamed_39
Caption: When analyzing the curves of the significant results (Fig. 3C and Figure **S6**)  Supplementary Material 6
Genes (73): ALPI, AMPD1, ANKRD40CL, APOA4, AQP8, ATOH1, BTNL3, C11orf86, CA7, CDH17, CDX1, CDX2, CLCA1, COX6B2, CYP2B6, DAND5, DEFA5, DEFA6, FABP2, FGF5, GAL3ST2, GALNT8, GALR2, GCG, GUCA2A, GUCY2C, HOXB13, HSD3B2, HTR3A, INSL5, ISX, KIRREL3, KLK3, L1TD1, MEP1A, MS4A12, MUC12, MUC2, MYH2, MYO1A, NAT2, NOX1, NPC1L1, NTSR1, NXPE1, NXPE2, NXPE4, ODAM, OTOP2, PHOX2A, PHOX2B, PLA2G2C, PPP1R14D, PRND, PYY, REG4, RETNLB, SI, SLC6A19, SLC6A7, SMIM28, SMIM32, SPACA4, SPINK4, STMN4, TBX10, TINAG, TMEM72, TMIGD1, TUBAL3, URAD, XKR4, ZACN

Column: 12864_2023_9756_MOESM6_ESM.xlsx-S46_Genes_categories-Unnamed_40
Caption: When analyzing the curves of the significant results (Fig. 3C and Figure **S6**)  Supplementary Material 6
Genes (37): ATP4A, ATP4B, BPIFB2, CAPN14, CBLIF, CDH16, CST5, DCD, DEFA5, DEFB4B, DYNAP, FLG, FOXE1, GABRA5, GKN1, GPR78, GRPR, KRT3, KRT32, KRT79, KRTAP3-2, LCN1, LHCGR, LORICRIN, MUC22, MUC5AC, MUCL3, NKX6-1, OTOP3, PGA3, RIMS1, S100A7A, SNX31, TFF2, UGT1A7, WFDC5, ZNF365

Column: 12864_2023_9756_MOESM6_ESM.xlsx-S46_Genes_categories-Unnamed_41
Caption: When analyzing the curves of the significant results (Fig. 3C and Figure **S6**)  Supplementary Material 6
Genes (51): AKAP3, APOB, ASB10, ASB11, ASB15, BMP10, C10orf71, C1orf105, C4orf54, CAV3, CCDC141, DAND5, DHRS7C, DSC1, FBXO40, FGF23, GHRH, GJA3, GJD2, HCN4, IGSF5, KLHL40, LMOD3, LRRC10, LRRC14B, MYBPHL, MYLK3, MYPN, NEB, NKX2-5, NPPB, NT5C1A, PAQR9, PPP1R1C, PPP1R3A, PXDNL, RD3L, REC114, SBK2, SBK3, SLC5A12, SMCO1, SPHKAP, TBX20, TECRL, TKTL1, TTN, TUBA3E, UGT2B4, VWC2, XIRP2

Column: 12864_2023_9756_MOESM6_ESM.xlsx-S46_Genes_categories-Unnamed_42
Caption: When analyzing the curves of the significant results (Fig. 3C and Figure **S6**)  Supplementary Material 6
Genes (111): ABCA4, ACMSD, ACSM2A, ACSM2B, AFM, AGXT, AGXT2, ANGPTL3, APOH, AQP2, AQP6, ATP12A, ATP6V0D2, ATP6V1G3, BSND, CALB1, CASR, CDH16, CFHR1, CGA, CLDN14, CLDN16, CLDN19, CLEC18A, CLEC18C, CPN2, CRYAA, CTXN3, CYP2B6, CYP4A11, CYP4A22, CYP8B1, DAO, DUSP9, EMX1, ENAM, F11, FCAMR, FXYD4, G6PC1, GLYATL1, HABP2, HAO2, HAVCR1, HRG, IYD, KCNJ1, KCNK13, KNG1, LIPC, LRRN4, MCCD1, MIOX, NAT8, NPHS1, NPHS2, NR1I3, OLIG1, PAX2, PKHD1, PLG, PLPPR1, PPP1R14D, PROC, PRODH2, PROZ, PRR35, PTH2R, RNF212B, SCN2A, SIM1, SLC12A1, SLC12A3, SLC13A1, SLC17A1, SLC17A3, SLC22A11, SLC22A12, SLC22A2, SLC22A6, SLC22A7, SLC22A8, SLC26A4, SLC26A7, SLC2A2, SLC34A1, SLC47A2, SLC4A9, SLC5A10, SLC5A12, SLC5A2, SLC6A19, SLC9A4, SMIM32, SMIM34, SOST, STRIT1, SYCE3, TINAG, TMEM132E, TMEM174, TMEM207, TMEM213, TMEM52B, TMEM72, TRPV5, TUBAL3, UMOD, UPB1, UPK1B, UPP2

Column: 12864_2023_9756_MOESM6_ESM.xlsx-S46_Genes_categories-Unnamed_43
Caption: When analyzing the curves of the significant results (Fig. 3C and Figure **S6**)  Supplementary Material 6
Genes (162): ABCB11, ABCG5, ABCG8, ACMSD, ACOT12, ACSM2A, ACSM2B, ADGRG7, ADH1A, AFM, AGXT, AGXT2, AHSG, AKR1C4, AKR1D1, ALLC, ANGPTL3, APCS, APOA2, APOA4, APOA5, APOB, APOC2, APOC4, APOF, APOH, ARID3C, ASCL1, ASGR2, BAAT, C3orf85, C8A, C8B, C9, CA5A, CD5L, CES5A, CFHR1, CFHR2, CFHR3, CFHR4, CFHR5, CLDN14, CLEC1B, CNDP1, COLEC10, CPB2, CPN1, CPN2, CREB3L3, CRYAA, CYP1A2, CYP26A1, CYP2A6, CYP2A7, CYP2B6, CYP3A43, CYP3A7, CYP4A11, CYP4A22, CYP7A1, CYP8B1, DAO, DNMT3L, ENPP7, F11, F13B, F2, F7, F9, FAM163B, FCAMR, FGF21, FGF23, FGL1, G6PC1, GBP7, GC, GLUD2, GLYATL1, HABP2, HAO1, HAO2, HRG, IGFBP1, IGSF23, IL27, INHBC, INHBE, INS-IGF2, ITIH1, ITIH2, IYD, KNG1, KRTAP5-6, LBX2, LECT2, LIPC, LPA, MBL2, MOGAT1, MT1B, MUC7, NAT2, NAT8, NPC1L1, NR1I3, OIT3, ONECUT2, OTC, PAQR9, PGLYRP2, PLG, PLGLB1, PLGLB2, PON1, PROC, PRODH2, PROZ, PZP, RIPPLY1, RTP3, SERPINA10, SERPINA11, SERPINA7, SERPINC1, SERPIND1, SLC10A1, SLC13A5, SLC17A1, SLC17A2, SLC17A3, SLC1A2, SLC22A1, SLC22A10, SLC22A25, SLC22A7, SLC22A9, SLC25A47, SLC2A2, SLC30A10, SLCO1B1, SLCO1B3, SMLR1, SPDYC, SPP2, STAB2, TAT, TDO2, TMPRSS9, TPPP2, TRPM8, TTPA, UGT1A4, UGT2B10, UGT2B11, UGT2B4, UNC93A, UPB1, UPP2, UROC1, ZIC1

Column: 12864_2023_9756_MOESM6_ESM.xlsx-S46_Genes_categories-Unnamed_44
Caption: When analyzing the curves of the significant results (Fig. 3C and Figure **S6**)  Supplementary Material 6
Genes (117): ADGRE3, AGRP, AGTR2, AKAP14, ALPP, APOH, ASGR2, ATP6V0D2, BIRC7, BPIFA1, BPIFB2, C11orf91, C1orf87, C20orf202, C5orf58, C7orf57, C8B, CCDC33, CCL22, CD226, CD300LB, CD80, CEACAM3, CEACAM8, CFAP141, CFAP206, CHIA, CLC, CLDN18, CLEC4D, COL6A5, CPB2, CROCC2, CRTAM, CSF2, CSPG5, CYP3A7, DAW1, DCSTAMP, DNAAF8, DNAH10, DNAH12, DNAH3, DNAH9, DNASE2B, DRC5, DRC7, DTHD1, DYDC2, ECT2L, EFHB, F11, FASLG, FHAD1, FUT7, FXYD4, GABRD, GATA1, GGTLC1, GKN1, GKN2, HBG2, HBM, HBQ1, HEMGN, HTR3C, HTRA4, IFNG, ITLN2, IZUMO1, KANK4, LDLRAD1, LRRC18, LRRC36, LRRIQ1, LRRN4, MMP8, MS4A15, MS4A3, MUC5AC, MUCL3, NKX2-1, NLRP12, ODAM, PEAK3, PRB1, PRB3, PRB4, PZP, RASGRF1, RBP2, RNASE3, ROS1, RS1, SCGB1A1, SCGB3A2, SERPIND1, SFTPA1, SFTPA2, SFTPB, SFTPC, SIGLEC12, SLC6A4, SNTN, SPACA4, SPATC1, STOML3, SYNDIG1L, TDO2, TEKT4, TG, TNIP3, TUBA4B, UPK1B, VWA3B, WDR49, WNT3A

Column: 12864_2023_9756_MOESM6_ESM.xlsx-S46_Genes_categories-Unnamed_45
Caption: When analyzing the curves of the significant results (Fig. 3C and Figure **S6**)  Supplementary Material 6
Genes (83): ACTN3, AMPD1, ART1, ASB10, ASB11, ASB12, ASB15, ASB4, ATP1B4, BEST3, C10orf71, C4orf54, CACNA1S, CACNG1, CAV3, CGA, CHRNA1, CHRND, CHRNG, CIMAP1D, CIROZ, CLCN1, CNTF, DCD, DHRS7C, DUSP29, FAM184B, FBXO40, FGF6, GADL1, HYAL4, IDI2, KCNA7, KCNE5, KLHL33, KLHL34, KLHL40, KRTAP19-3, LBX1, LINGO4, LMOD3, LRRC14B, LRRC30, MAFA, METTL21C, MRLN, MUC7, MYADML2, MYBPC2, MYF5, MYF6, MYH1, MYH2, MYH4, MYH8, MYLK2, MYLK3, MYOD1, MYOG, MYPN, NEB, NT5C1A, PGPEP1L, PITX3, PPDPFL, PPP1R27, PPP1R3A, PRKAG3, PRSS56, RAPSN, RGS9BP, SBK3, SLC8A3, SMCO1, STRIT1, TAL2, TECRL, TMEM233, TRIM72, TTN, VGLL2, XIRP2, YIPF7

Column: 12864_2023_9756_MOESM6_ESM.xlsx-S46_Genes_categories-Unnamed_46
Caption: When analyzing the curves of the significant results (Fig. 3C and Figure **S6**)  Supplementary Material 6
Genes (77): ACBD7, ALLC, AMY2A, ANKRD30B, AVP, BIRC7, C9orf50, CCDC192, CDH7, CELA2B, CFHR1, CLDN19, CLDN20, CNTF, CST1, CTRC, CYP8B1, DCDC2C, DCLK3, DHH, DIRAS2, DLEU7, DMC1, DRAXIN, ELFN2, ENTHD1, FGF4, FOXD1, FSTL5, GABRA2, GLUD2, GPR37L1, GRM2, HCN1, HMSD, HORMAD1, IL1RAPL1, IL9, KANK4, KCNA2, KCNE2, KCNK12, KIAA1549L, L1TD1, LCTL, LHCGR, LIPC, LRRTM2, LRRTM4, MARCHF10, MYH1, MYMK, NDST3, NKAIN2, NPFFR1, OPCML, OR6B2, OR6B3, OXCT2, PLPPR1, PNLIPRP1, POU3F2, PPP1R1C, RAPSN, RASGRF1, SLC25A48, SLCO1B3, STRIT1, SYT10, TEX22, TMEM215, TMEM278, TMEM31, TNP1, TTC23L, WFIKKN2, XKR4
